Paper: PMC9243210
Source: Rummagene, which extracts columns of genes from supplementary tables. Genes are given as human symbols even where the study used another organism, and not in the table's order.

Column: 13238_2021_Article_846.nxml--Proteins
Caption: metabolic enzymes are regulated by acetylation modulation (Choudhary et al., 2009; Zhao et al., 20**1**)  Acetylation regulates the subcellular locations, activity, and corresponding biological functions of transcription factors and metabolic enzymesHADCSIRT1HDAC5N/A in this paperSIRT2HDAC4SIRT3SIRT4
Genes (6): MYC, GAPDH, PCK2, BCAT2, PKM, ACLY

Column: 13238_2021_Article_846.nxml--Deacetylase
Genes (6): HDAC5, SIRT4, SIRT1, SIRT2, SIRT3, HDAC4
